Paper: PMC7136202
Source: Rummagene, which extracts columns of genes from supplementary tables. Genes are given as human symbols even where the study used another organism, and not in the table's order.

Column: 41598_2020_Article_62568.nxml--donor
Caption: transferred to VascuLife and DMEM for osteogenic stimulation and corresponding expansion medium controls (Table **2**)  Osteogenic media and expansion medium controls used for comparison regarding the differentiation potential of SMCVLID1ID2ID3ID4ID5ID6
Genes (5): ID1, ID2, ID3, ID4, MLC1
